Paper: PMC6156040
Gene lists read by software from the paper's tables and supplementary files (Rummagene). Names were converted to human gene symbols, whatever the organism studied; row order is not kept.

Column: medi-97-e12018-s001.xlsx-Supplementary_Table_1-Gene_Symbol
Caption: Supplemental Digital Content
Genes (1189): RASGRP2 CGA FAM184A GPR157 CAPSL LAT2 USF3 AQP9 RGS19 MAPK13 ZFPL1 LMO2 YBX3 RALB NSMAF NR2C2 ZNF764 SLA2 TBL1X GLIPR2 RPH3A DRC9 MT4 TOB2 CLMN KRT27 TCTA AGRN HSPA13 POLR2B FITM1 NFE2 TMEM87B POLD3 USP34 ERG TACSTD2 BHMT KLHL12 RIPPLY2 TMEM266 NETO1 GUCA1A FRAT2 ARHGAP29 MZB1 RHOC SERPINA1 MICU1 SIGLEC9 GRINA SLC39A11 VNN1 KHNYN BSG CLDN17 ZDHHC12 RAB14 F5 NEURL2 NSG2 GAS7 ZNF721 ZNF275 CCDC69 DZANK1 ACTR3 ZNF221 ABHD2 ANKRD36B PIP4P2 TRPC1 CCKAR MRPS11 ZNF18 PTPN12 SDF2 DCLK1 GMIP CTSO KLHDC1 PRRG4 LCOR GPNMB PTPN6 NUDCD2 ALPL ADGRD2 CYB5D2 ZNF394 CENPQ JUNB SRSF7 ZNF793 RAB3D MAP3K3 WDR18 OR51E2 NOP10 RAB18 NR5A2 NLRP6 NDUFAF1 ROPN1L KIR2DL1 PHGDH LAPTM5 S1PR4 PSIP1 TBC1D1 CSK RAB4A TRIB3 PRIM1 CEP170B TXNDC16 ZNF691 SSRP1 ETS2 PPP1R15A PRMT2IP PTPN9 SEMA4D NIT1 ZBED11 WNT2 HBE1 SECTM1 PYCARD SPI1 IFITM2 BTG2 BAD SLC1A3 ANPEP PLOD1 GBX2 BMP7 LRTM1 LPCAT2 RBP7 SNAP23 CCDC47 WIPF1 GRIN2D SPMIP3 DIP2B NRROS ANO2 GJA4 ADAMTS16 APOBR NUMA1 MANSC1 LILRB5 SLC44A2 MISP IL2RG TLR4 S100A6 SH3YL1 ANGPTL2 RSAD2 PKP1 SNAP25 PARP4 CDC123 ZNF546 NDUFA1 ITGB3 CIC LGALS3 ANKFN1 EPM2AIP1 TSSC4 CLK3 PKD2L2 HHLA2 TMEM131L PLA2G7 NPY PIK3CG PRSS55 NINJ1 POLR2E TCHH HDAC9 MSRB1 CEACAM4 CD53 AQP11 VAV3 HAPLN4 SKAP2 PLTP EGR3 CA4 NARF ANKRD36C TEAD2 RMI2 POR BPIFB2 AQP8 TXNDC17 TTLL1 BCL2L1 ZBTB20 LYL1 SOS1 LMNB1 PSMB8 PPP2R3B MEGF9 MME MAMSTR GMPR TIMP2 ZNF124 RBIS TST SLC15A3 RMDN3 MIEN1 KLHL22 RBMS3 CFAP90 HBEGF IER2 TCF24 MED11 PADI2 MYD88 APBB1 RIOK3 ARPC5 NUDT19 INKA1 ANKS6 STK38 ZNF213 SENP6 RBPMS EXOC7 ABHD4 JOSD1 CAMKMT DPPA2 UBLCP1 UBXN2B SPIB IRF1 NACC1 LAMP1 GKN1 DCAF16 MAPRE1 SF3B6 PRMT9 SPACA3 SCCPDH ATP2A3 CDK14 CMPK2 POU4F3 USH1G ELAPOR2 TUBB4B EXO1 PLPPR2 C11orf71 WDR35 FOXE1 BIN2 GYG1 TDRP MFAP5 NT5C2 LOC389831 COPS4 MSL1 BCKDK SSTR1 NGDN MTX2 ZNF670 KLHL18 RGS9BP LYSMD1 TIAM1 COX7B2 MBOAT1 CPLX1 ZNF281 LBR BPGM RTN4RL2 ADRA1D ANO10 KIF26B XRCC1 AKT1S1 MYH7B INSL6 ZFAND3 RHOA GRIA1 COL5A1 ACSM5 FBXW12 YY1 ESRRA TBXT LRP10 MYO9B DTNA SLC45A4 AKAP13 YLPM1 PIK3CD CLEC1B ZBTB47 DNAJB1 OR1A2 NAA25 SLC22A4 MYLK2 WBP2 ACTR1A GABPA SCAP NKAIN1 FUT7 EDAR RXRA GFOD2 MIOS GPSM3 AGPAT1 TYW1 MUC7 SDR9C7 INSRR INAFM2 PCBP1 CHRNA10 NPL GRPEL2 CRYZL1 IL36G MAP2K2 NRDC C11orf16 YIPF3 ERVH48-1 C2CD2 LRG1 AMD1 TCL1B DLK2 ATOH7 GPANK1 MPIG6B CCP110 NCLN ANK3 IDO2 ABCB7 STX10 JPT1 GNB1L GAN SETD1B BTNL8 TMEM38B TAF10 OGN TFAP2A RAD23B TDRD10 LAMA1 PPP1CA USP10 MON1A MKRN1 C3orf70 CDCA2 ILK ZNF106 FSCN2 NUP98 PEX11A PML FCAR KCNK2 C7orf33 ZNF366 RALGAPA2 PDZD7 RAI14 TNXB TNRC6B TTC32 PPFIA4 MSRA DLGAP4 PUM3 IL1R2 PRDM6 MCAT NTM TREML1 CHIC2 APOBEC2 MARK2 SSU72 ZMYM3 MSN DUSP1 SYAP1 CBX3 ITLN1 MAPKAPK2 SHE UBN1 ZYX CRP DHRS7 MAD2L1BP ANKUB1 SH2D3C CAP1 SLC44A1 SLC10A3 TMEM250 PRELID1 SORD SASH3 RAC2 CARD6 EIF2B5 BIVM KCTD21 RASSF2 ITPR3 CDH6 NMI EDDM3A PTCH2 SH3BP5L NCF2 TMEM63C TEF RAB11FIP2 CARD16 SPRED1 CFL1 PRXL2C CXCL1 ZNF230 KCNJ15 PDCD6 NPY1R ARRB1 LYLDT1 PBX2 KCTD5 KRTAP13-1 PRPSAP2 TPD52L2 CHST1 CARF RAB27A HCN2 KIAA0040 WDCP NFIL3 ARF3 DHRS9 UBE2A RAB6B PKM SOX14 PCDHGA3 EEIG2 FAM209B CYB561D1 GPR39 RAD9B CLEC4C CDKN1A LILRA2 PPBP GLRX3 RBM33 RNASE4 IFRD1 PSMB1 LIF FAM13C SELENOO KRT5 CKAP2L UBL3 L1TD1 HAPSTR1 SUPT4H1 GNAI2 CCNF GLP2R ABCA9 PANX1 CDC42BPA SYCN CXCL13 CDA STRAP PHF12 ADAM22 C19orf81 PUS3 DEF8 CD63 ALOX12 APMAP GALNT11 TMBIM6 NKTR HS6ST3 FKTN PPP1R18 GCNT2 MAB21L3 UBAP1 ST3GAL2 TP53INP2 ADAMTS2 GATA1 TMOD3 PIK3AP1 STC2 UBTF IL1RN AGPAT4 CYBRD1 STX4 ABCC11 MXD1 MAFK ISYNA1 CHRM2 RAB8B MAP1LC3B NEDD8 VAPB PHF23 MARK3 NFE2L3 SETD4 PHC2 MGAT3 FBRS SYT6 CLCNKB ZFAND5 KCNV1 VWA3B TAPBP CXCR4 GFI1B MUSK FBXL5 ATG3 ARSA SCN1B CSNK1D SLC2A3 AKIRIN2 STOX1 PPFIA3 UBTD2 PMEPA1 CMIP OAZ2 CCL25 CCNL1 HLF UBL5 B3GAT1 POMC SMAD7 SNRNP35 CD200 STX6 FGD3 TLE4 CHCHD2 ZMAT5 ZNF30 ELP4 ZBTB33 ARHGEF11 ETFDH ITGA2B DDB2 C1orf52 TAL2 SNN PSME3 RHOB CERS2 MTMR3 STK17A TIGAR DEFA4 CYP4F3 CMKLR2 PLIN3 CDK1 SLC25A44 SNCA TPST2 THEMIS2 ARRB2 S100A11 ADISSP ZNHIT2 CHGA EGLN1 SLC12A5 IFFO2 DYSF LRRC15 CLPTM1 SLC44A4 PYROXD2 MAN2A2 PILRA TAGLN3 FKBPL ARF4 IL18RAP SLC25A35 BCL2A1 TCF25 RAF1 ATF6 PSD4 TAF1C RNPC3 FBN3 RHOG HPCAL1 RHOH CEBPA B4GALNT1 F2RL2 ATP5F1D IPCEF1 LILRA1 ABI3 TLN1 FAM53C ESPNL PKHD1L1 GDE1 RAB11A DSC1 HSPA14 RGS18 SLC38A3 MYH9 KCNG4 SMPX TAOK3 CCDC122 CTSA MAST4 SPRR3 TNFRSF12A COL24A1 TNNT1 CYTIP SPARC NLRP12 SART3 SASH1 DDX3X ZNF705G MFAP3L ARC GNAS KDR SLK G0S2 USP39 ZBTB21 MSH2 MMRN1 PAK2 TRA2B ALAS1 GNG2 GNG11 RBCK1 FBXO38 SLC14A1 FLOT2 PRKAR2B DEFB1 RMND5A MYPN FERMT3 ATXN7L3 MTF1 LSP1 ASCL3 DAPK2 H4C11 TM9SF2 ATP1B4 BBLN AIRIM UBE2S TIMM29 RNF123 LRRC36 ZFP36 CEBPB CYP4V2 ARID5B FAM187B EML1 TRMT61A PRUNE1 SVOP LCP1 OGFR HMOX1 CCNDBP1 MSRB2 GRM2 OCA2 BARX2 LIN7A TEC PHLDB3 SASS6 ARPC3 ACTR8 MAPK3 GRHL3 SPRY2 DHX37 LATS2 CAV3 GLYR1 IL1R1 CTXN3 SLC13A5 PGLYRP1 UBALD1 HNRNPLL PDLIM2 IL36A ITGAL GAB3 QPCT EIF4EBP2 LMOD1 ZSWIM2 DOC2A BTG1 TSACC HAND1 DYNC2I2 DECR1 PLK1 DCAF4L2 PLA2G12A ARHGEF2 MRM1 SYNPO2L S100A3 LPIN3 DCAF11 CHST15 CNPY3 ST3GAL6 RBM22 NPVF ADAR PARVB LCMT2 LMO3 RCN2 RFT1 CBX1 RAB8A ANKRD52 RAB1A FOSL2 HNRNPA1 CTXN1 AHCTF1 AKAP9 ABTB1 OTOGL ADGRE3 NDEL1 ACTN1 PRR13 PYGL WDR1 RABEP2 ITPRIP PARP10 CHD1 DUOX1 ARHGAP9 PGS1 SH3BP1 TMUB1 COL18A1 CRYGB FCER1G PCNX3 UBA6 FAM131B AP1AR ARL8A ATOSB TUBA4A C1RL TRIB1 FRMD5 MAPKAP1 UBXN1 NAMPT HOXA11 MOB3A IFT172 BRI3 IRF2BPL ACOT12 TSPAN14 CAMSAP2 WDR26 SRA1 LAMTOR3 BIRC7 LST1 PEAR1 KIAA0513 KLHL3 ZNF395 KMT2D PECR ART4 CLCA2 ZNF397 CENPF INTS8 GOT1 MATN3 UBE2M SRGAP2C GIPC2 IER5L CBFA2T2 R3HDM4 SNAI3 CTDSPL TRIM58 RBM12B MEDAG PRKCD POGLUT3 SLC11A2 UBE2R2 SLC37A3 AKAP7 ARHGAP18 PIRT RNF185 DNAJC7 H2BC15 B3GNT8 ASTE1 ZNF280C CAMSAP3 VPS13C LETM2 BCL10 TSPO NKIRAS2 SLC35B3 UBQLN1 TBC1D20 CRISPLD1 TNFRSF1A LSM7 QKI MAX ICAM1 RIT1 SOSTDC1 CDKL2 HSPA5 CAPN10 DENR FOS E2F4 RING1 ZNF592 LAMTOR1 ADAM8 VSIG1 DHX32 CNN2 RNF40 ZC3H12B NFKBID CLEC7A NOS3 BLTP2 ADGRG3 CST7 TNNI3 CRYGA GNG5 SLC39A3 ZBTB9 NOL12 PEX14 NEFH LMAN2 CKM SLC75A1 TNFRSF8 TSR2 ZNF574 GLP1R GABARAPL1 TP53I11 NDUFB3 TREML2 WASL CLIC1 ITIH5 RAB40B WWP2 MTMR10 RILPL1 PLEKHN1 CHST11 XPNPEP1 FPR2 LRFN5 CORO1A PRAMEF11 GALNT3 PIP4K2A PCCB LEMD2 CASP4 RCL1 PPM1A NXF1 PBX1 CCDC14 TNNI2 ITGB8 CNPY4 ITGB2 SIPA1 HSPH1 LILRA6 CLEC2L TCN1 HSPB8 TTC7B RRBP1 SEMA4B XRCC5 TTYH3 RGS10 MDM2 CEP70 SCIN SLCO4A1 ATF7 NAGK ZFHX4 TNFRSF21 SNX15 GLT8D1 FOXL2 CORO1C NKX2-1 KCNA2 APOBEC1 SAMD9 MARK4 PKNOX2 ARFGEF1 TNFRSF1B FAM32A PANK2 EXTL1 PAK5 RASSF8 C3orf38 MYL6 ARID3A OR2C3 SNTB1 GNG12 CIRSR DLG4 ZNF347 SSTR5 CREBBP SPIN1 PFN1 PDAP1 KIAA1143 NPR2 PTP4A3 DBN1 TULP2 NAPRT P2RX1 CTCF USP40 SPATA22 CYP2U1 MYCL ALOX5AP ABCG1 CAB39 FAM219A GGPS1 ATP6V0C SNX10 NGLY1 LRRC52 MED16 GTF2IRD1 ACP2 TLE3 ARHGAP36 TOP6BL STX11 PTPRJ HEMK2 CD74 CRAMP1 C2orf76 DEDD2 VSIR MNDA EPOR TYROBP LRRC8E GBA2 CCDC68 SGK1 HMGA1 STXBP5 PRR14 PRICKLE1 PGM1 SBNO2 TOLLIP PRDX5 FLOT1 MINDY3 BICDL1 OR8D2 LEMD3 DR1 AHR METTL25 CD99L2 MAPKAPK3 WFDC2 CBX4 INVS MGAM BID G6PD SPATA45 DAB1 PINLYP VPS37B ALOX5 KCNU1 BHLHE41 ATP6V0D1 PCIF1 NACC2 YWHAB ARHGDIA LRRC4C POGLUT2 HOXC9 TSPEAR TMEM184B NR5A1 NDST1 KDM3B ZFAND6 CFAP52 MID2 MMP17 CMTM2 NDUFA7 ZNF385D DUSP3 HSD3B2 TM6SF1 NADK MDGA2 ACSBG1 ANKS4B ZNF92 STK17B WDR88 ITGA11 GFPT2 TALDO1 TCAP TFE3 TMEM121B NQO2 MVP RPRD2 AK5 ROBO2 OXER1 VNN2 DHRS7B NCK2 FBXW8 CYB5R4 TRAPPC14 HNMT PCNX1 SLC9A8 PCDH8 GK3 NAV2 CD14 TET3 DHDDS YWHAH S100A7A PLK3 CHIT1 SLC25A27 NUP214 RGS2 NPEPL1 COX20 HPF1 C6orf58 TRIM2 APOA5 PRELP LPCAT3 ARFGEF3 OPLAH DGKI SIRPA NINJ2 MPP1 NCF4 SFR1 ZNF185 FAM110C ERN1 CSRNP1 PLAAT3 GDI1 LRP3 OXSR1 SIGLEC5 SH3BGRL3
